Source: Rummagene, which extracts columns of genes from supplementary tables. Genes are given as human symbols even where the study used another organism, and not in the table's order.

Genes (10): FASN, LDLR, MBTPS1, MBTPS2, RAD21, SAMHD1, SCAP, SMC3, SREBF1, SREBF2
Column: ijbsv22p0876s1.pdf-2-Unnamed_0

Paper: PMC12781173
